Paper: PMC5980184
Source: Rummagene, which extracts columns of genes from supplementary tables. Genes are given as human symbols even where the study used another organism, and not in the table's order.

Column: CAS-109-1493-s004.docx-2-Gene
Caption: (Merck, Darmstadt, Germany). The catalog numbers of the TaqMan assays are shown in Table **S1**  Click here for additional data file
Genes (6): ABCB1, ALDH1A1, CD44, GAPDH, POU5F1, PROM1
